Source: Rummagene, which extracts columns of genes from supplementary tables. Genes are given as human symbols even where the study used another organism, and not in the table's order.

Genes (10): PALB2, RAD51C, MSH6, PMS2, MLH1, BRCA1, ATM, BRCA2, RAD51D, BRIP1
Column: v1.xml-Table_4-Gene

Paper: PMC13605321
